Source: Rummagene, which extracts columns of genes from supplementary tables. Genes are given as human symbols even where the study used another organism, and not in the table's order.

Genes (23): CHEK2 MSH2 RECQL APC PMS2 RAD51D BRIP1 TP53 BRCA2 PALB2 ATM MUTYH PTEN NBN RAD51C BARD1 MLH1 MEN1 NF1 CDH1 BLM FANCC BRCA1
Column: 41598_2022_7383_MOESM2_ESM.xlsx-Sheet1-Supplementary_Table_2_Allele_frequency_of_pathogenic_and_probably_pathogenic_variants_according_to_Brazilian_and_gnomAD_genomic_databases; 41598_2022_Article_7383.nxml--Gene
Caption: reflected in the appearance of 188 distinct P/LP variants in 23 genes (Supplementary Table **S2**)  Supplementary Table S2

Paper: PMC8907244
